Paper: PMC5916088
Source: Rummagene, which extracts columns of genes from supplementary tables. Genes are given as human symbols even where the study used another organism, and not in the table's order.

Column: main.nxml--Protein
Caption: MAM-resident proteins and intracellular calcium modulation, categorized by their investigation in specific cancer types (**Table 1**)  Summary of Proteins Discussed in the Review and Their Regulatory Activities at MAMsBap1Bax, BakBcl-2Bcl-xLEro1αFATE1GRP78HK-2Mcl-1MFN1MFN2NLRP3p53PERKPMLPTENK-RasSig1RmTORC2/Akt
Genes (11): PML, BCL2, MFN1, MFN2, FATE1, NLRP3, MCL1, PTEN, EIF2AK3, HSPA5, KRAS
